Paper: PMC7117992
Gene lists read by software from the paper's tables and supplementary files (Rummagene). Names were converted to human gene symbols, whatever the organism studied; row order is not kept.

Column: v1.xml-Table_1-Unnamed_0
Genes (15): AKT1S1, CDKN1A, FOXO3, HSPA1A, INSR, IWS1, LMNA, RELA, RICTOR, RPTOR, SIRT6, STK11, TOP2A, TOP2B, TSC1
